Paper: PMC12887899
Gene lists read by software from the paper's tables and supplementary files (Rummagene). Names were converted to human gene symbols, whatever the organism studied; row order is not kept.

Column: fcag019_supplementary_data.docx-0-Unnamed_0
Genes (6): IL10 IL13 IL1B IL4 IL5 IL6
